Source: Rummagene, which extracts columns of genes from supplementary tables. Genes are given as human symbols even where the study used another organism, and not in the table's order.

Genes (261): VPS51, GRIK4, PUS7L, ACBD4, RTL10, RTBDN, NOP56, RASL10B, CDC50B, TMX3, NARS2, SLC7A8, HCN2, DPY19L2, RMC1, ZNF845, U2AF1, CITED1, SLC9A5, ZNF592, MEIOB, DEGS2, LRRC37A, EXOSC6, CD276, TAC3, COL6A1, ZNF416, COX11, TMEM132A, STAC2, DNAL4, NHS, KLHL33, SPRED3, PDE4A, IDS, INPP5F, FARSA, GABRB3, UNC119B, GSE1, RAB40B, KCNC2, ATXN7L3B, RUNDC1, DUSP3, LGMN, POLR2A, MMP17, EEF1A2, CBLN1, RASGEF1A, SKOR1, SPINT2, NUDT21, NRIP3, TPBGL, WDR24, SSTR2, ARCN1, RNF215, ZIK1, VTI1A, REX1BD, PPP1R37, AKAP11, NPAS4, SCN3B, MYPOP, NUDT15, CALCOCO1, NPIPA5, CSNK2A1, RPA1, MRM1, ZNF223, VWA8, ZNF410, CACNA1I, LIG4, NAPB, SKA3, VPREB3, ISLR2, NSF, PPP1R16B, TUBB4A, EEF2K, ESRRA, MIS18A, GGN, SCN8A, NUP93, KL, PTPRT, FAAP24, TRO, KCNMB4, STIP1, FAHD1, PTGR3, TEX29, TRIM69, SLC7A1, DRG1, DUSP8, WARS1, MRTFB, SHC2, LSM12, HLF, TOP1, CDK8, TMEM272, RAI1, GATC, RHEBL1, CALM1, LYSMD2, SLC16A8, OPCML, LASP1, RANGAP1, CRB3, NDUFAF5, CTU2, GFRA1, PRMT7, PTPRS, BRCC3, BRSK2, SPATS2, TMEM106C, PCSK1N, CLCN4, SRSF6, ULK3, GDE1, SAMD10, KIRREL2, ZNF324B, ELAC2, ZNF772, USP10, MEAK7, CYP2A6, TNFRSF13C, ZNF649, GALR1, KLHDC4, TRIM66, FOXJ2, APBA2, TOM1L2, PLXDC1, MPP1, ZNF468, KLHL26, SEL1L, NPHS1, HSPA8, CACNA1H, ZSWIM4, PITPNM3, SYTL2, PPM1E, NUP50, AKAP8, ANKRD13D, SLC38A6, N4BP1, TTC9, CX3CL1, UNC119, SOX1, SEC23B, SPTBN4, HEXIM2, TOMM40, GUCY1A2, CTXN2, RPS6KA4, RALBP1, ZNF263, FBXO31, DYRK1A, ACACA, TRIM9, PLCB1, LDAF1, TMEM143, RTN1, ZNF280B, CAMKK1, CCNP, GID4, MAPK3, ADARB1, PRKCG, KRAS, MGAT3, CYB561, VWCE, SPIRE2, TLE6, RAPGEFL1, ATP8A2, ZNF66, EML1, IRS2, PRPSAP1, SERGEF, ERCC2, ZNF540, FRMPD4, FOXK2, EID3, MAPK8IP2, CAMSAP3, IGF1, KCND1, GSK3A, SSBP4, SLC35F4, LRRC37B, DGCR2, YPEL4, NTHL1, ITFG1, AKAP10, SOHLH2, MED9, SUMO3, CLMP, PTPRR, CDIN1, SPNS2, ZNF667, SYAP1, MAGEC3, NCAM2, BOLA2, KCNH3, FAM110A, STK26, KLK7, B4GALT5, PRICKLE1, TBC1D16, FBXW8, UBQLN2, NEDD4L, ZNF843, GLG1, KCNK15, RASL10A, EIF5AL1, ZNF174, NUDT10, ZSCAN18
Column: elife-70779-fig8-data2.xlsx-Raw_enrichment_results-Unnamed_720
Caption: of the adjusted p-value of each term. See also Figure 8—source data 1 and **Figure 8—source data 2**  Enrichment results of the genes in the consensus module (colored ‘turquoise’)

Genes (259): IPO7, PLD3, SLC24A3, ZNF597, ZNF529, CLTCL1, THUMPD1, NOVA2, AARS1, ALPK3, FBXL20, CDT1, PKD1, ZNF587B, VAT1, COX10, GNG2, TTC39C, ENOX1, KIAA0753, TCF25, KLK10, RAI1, CLP1, MSL3, SPMIP5, PLXDC1, PPP1R3E, ENTREP2, CACNG8, ZNF845, F7, ZNF331, AP1B1, MTHFD1, POLRMT, RTTN, AP1M1, KIAA0513, NECAP1, NAB2, KCNJ4, G6PC3, RAD23A, SCRT2, FNDC3A, JPH3, ATP2A3, CABP1, NBEA, KCNG2, GABRA5, RPGRIP1L, USP22, ZIK1, ULK1, LRRC36, DCLRE1A, GGNBP2, TRIM37, TOMM40, ME3, SPHK2, PPP2R1A, RSPO4, NRIP3, SYNDIG1, FAM161B, ZFP28, RYR1, PISD, POLR1G, CBX5, ZNF48, TRHDE, OSBPL8, WARS1, CLPTM1, TM7SF3, GNAZ, SIPA1L3, KIRREL2, TINCR, TCEA2, SENP3, DUT, KRTAP5-1, SPIN3, CARM1, WNT3, PHKB, C16orf95, HEXIM1, MEIOB, COL2A1, SEC14L4, FIGNL2, WASF3, FBXL16, OGFOD1, ZNF239, SGSH, SPPL3, ELMOD1, ZC3H7B, SPRED3, HNRNPL, CHGA, TMOD2, TBCD, NAP1L2, BCAS4, DRG2, BLOC1S3, MAST1, IRS2, RGS6, GRP, TLE5, MAZ, ARVCF, NRGN, PTPRR, PUS7L, COG1, POLR3E, KCNJ6, ELL, LDHC, CACNB1, ISM1, USP10, MYO16, PRPF40B, UBE2O, FAM219B, VPS35, VPS26B, TENM4, PELI3, USP51, ARMH4, NPTXR, PTPRA, KLHL35, NUDT11, ZNF324, TADA2A, PRPS2, RAB39B, ZNHIT2, ADSL, KCNK4, UBL3, DEGS2, RAI2, GRAMD1B, SLX9, ACACA, TMEM59L, TESC, RPS6KA4, URB1, ADORA2A, FGF9, TTC7B, CBLN1, STMN3, MOB2, SIX4, MADCAM1, SLITRK4, LTBP4, FMNL1, POLR2C, KCNC2, TBCEL, MYBBP1A, VAPA, PIP4P1, CYP1A1, MCOLN1, SLC35A2, PDXK, DDX6, TMEM185A, WIPF2, CYP2A7, RNF6, ZNF329, CDC50B, SPRED1, NRXN2, VWCE, NT5DC3, NSF, L3MBTL1, FAIM2, RAB40B, TMLHE, TMSB4Y, RHOT1, MPP2, TUBB4A, CCNA1, TPSB2, TACC2, HLF, SMPD3, TUBA1B, ARHGEF7, GGN, APP, SHANK3, LRRC10B, ABCC1, PCNT, PALM3, RIMS4, MACROD2, PGBDF, PPP1CA, SFTPA2, PTPRT, CORO2B, NTHL1, ZNF430, SOX1, KICS2, WDR88, MMD, CTU2, SIRAL2, PDXDC1, INSYN1, TMEM117, ZFP1, CRTC1, CLEC4G, TIGD7, SORD, FLRT2, NOPCHAP1, SACK1D, CIC, TOM1L2, GALR1, WDR25, RTN4RL1, ATP7B, MIEF1, CX3CL1, PIGS, GRIPAP1, ACE, DGKH, PCBP3, SEPTIN3, GPC3
Column: elife-70779-fig8-data2.xlsx-Raw_enrichment_results-Unnamed_721
Caption: of the adjusted p-value of each term. See also Figure 8—source data 1 and **Figure 8—source data 2**  Enrichment results of the genes in the consensus module (colored ‘turquoise’)

Genes (255): MAB21L1, RRP7A, DCAF4, DACT1, ZNF610, NAA20, SLC25A17, PLCXD1, NEUROD2, NBR1, RHBDL3, SPATA2L, ORC6, COQ6, SYS1, CAMSAP3, PCBP3, TASP1, CLPTM1, ADPRHL1, RAB37, PRPH, DET1, ALOX15, ZBTB25, NETO1, IL17RA, CACNB1, PRRT2, LRRC10B, NOG, PCNT, AKAP11, GSE1, CAPN1, FBXO31, IDS, DPP3, SLC38A6, DPF1, GID4, FMNL1, NUMBL, STOML1, YPEL2, ADSL, CACNA1A, HS3ST3B1, OTUD5, HIPK4, FRMPD4, DRG2, HEATR3, KRT17, EXOC3L2, ALG11, HSD11B2, B9D2, SLC35E4, KLHL26, SPRED3, GRM5, SLC25A15, IGLON5, RPS6KA5, STAC2, NSMCE3, SPIN3, NRXN2, FTO, ARMC6, CATSPERZ, NXPH4, OPRL1, CYGB, REXO5, CDH3, SLC37A4, CALR, WNT3, RACGAP1, IFT38, CIAPIN1, TEF, ZNF512B, TMEM117, ZDHHC5, UNC119B, SLC26A11, LMAN1L, ZNF778, VAT1L, DBP, SYT16, FBXO27, PRKACA, TRUB1, UBE2G1, CD99L2, CELF5, FBXO21, ZNF530, TXNDC16, DPH1, M6PR, NELL2, AP1S2, RRN3, SLC22A17, OSBPL8, ZNF814, PRKCG, APBA2, HNRNPL, MAP3K14, NUP93, HEMK2, ACVR1B, TRIB3, MC1R, FOSB, TFE3, GNRH2, TAF4B, SEPTIN5, SERP2, LOC122526780, DUSP8, NOMO3, IRS2, PFKM, WDR25, ALKBH5, CTR9, OR2C1, KPNA3, CBX6, CDR2, PAFAH1B3, KATNAL1, TEX29, TOM1L2, UBE2I, SAFB, SYNJ1, FAABTP, F7, GALC, G6PC3, UBR7, PKNOX2, GATD3, ZNF382, HSPA12A, VAC14, ZNF584, ZNF689, PKD1, C12orf75, GDPD5, TOX2, HPRT1, QTGAL, SYNGR3, TANGO2, AMER1, SGSM1, SNAPC2, ANKRD42, SLC35F2, PPP5C, NUTM2B, OR13A1, KCNC2, DOK4, SC5D, PDE1B, PCP4, DRICH1, PYGB, IPO7, TOP1, FLRT3, NIPSNAP1, HCN2, TBCD, DTWD1, ZNF219, SYT1, BEGAIN, ZNF714, MBOAT7, IFITM10, RASGRP2, TBC1D10C, FGF22, NLK, PUS1, CDKL5, FXR2, SCN3B, RPP25, MAGED4B, XPOT, KCNG2, ZNF470, SYNE4, HDAC5, NEXMIF, SCML2, SPTY2D1, SORL1, PLEKHA1, HSP90B1, CDK8, MED21, DHRS11, ARHGEF7, GEMIN7, GNG13, GPR12, SNPH, NAPG, SLC66A2, DLK1, GGNBP2, LEO1, SYT7, DUSP14, C12orf43, FLOT2, MMD, SPRY3, SRSF6, TADA2A, CERK, THYN1, CPNE7, ZNF551, FAIM2, PDCD2L, SMARCA4, RNF152, TSLIG3B, KCNH6, FAM110A, CPAP, LONP2, RPRML, DUOX2, RAB26, SLC35E1, TNFSF9, ADNP, PRR14L
Column: elife-70779-fig8-data2.xlsx-Raw_enrichment_results-Unnamed_722
Caption: of the adjusted p-value of each term. See also Figure 8—source data 1 and **Figure 8—source data 2**  Enrichment results of the genes in the consensus module (colored ‘turquoise’)

Genes (256): SYT7, MLST8, SMIM10L2B, NTHL1, ASB8, TIMM50, CACNG8, ESRRA, NRGN, ASB16, KPNB1, ARHGEF7, SLC2A11, NANP, SPC24, DGKE, SPTBN4, GLCE, PIGT, MACROD2, HDAC5, C16orf95, GALNT9, MBOAT7, CRYM, CAMSAP3, IL17RA, TOX3, SPIN2B, DDX10, FADS6, NELL2, FBXL20, GPR12, BAIAP3, SORL1, ZNF74, SACK1G, CRTC1, HSP90AA1, HAP1, ZNF154, ENTREP2, CCDC47, AP1G2, SPINT2, DLK1, ZSCAN1, POLR2C, RBM11, TANGO6, UBE2L5, DCLK1, GNS, CFAP410, N4BP1, PPP1R37, CD99L2, LIN52, AKAP8, SELENOV, OPA3, KCNAB3, ASIC1, SPPL3, IFNAR1, SHF, EGLN2, USB1, PDHA1, FUT1, CRHR1, ZSWIM4, ALKBH5, SEZ6L, NAALAD2, ELAVL1, MAPK3, DAAM1, RPRML, EPB41L3, UBASH3B, DMXL2, DLG2, ZNF529, PSMD11, ARL2BP, NLRC3, HSD11B1L, DCUN1D2, OSBP2, MAP4K2, GID4, MNT, BEGAIN, RASGRP2, DEPDC5, TBC1D3L, LIN7A, MOCS3, TCF25, FBXO31, NALF2, PNMA8C, OSBPL8, SCAMP5, PITPNM1, ERICH6B, PGAP3, STK35, ZBTB45, WASHC2C, JPH3, L3MBTL1, MRTFA, ATP6V0D1, CKAP2, VMA12, RBBP7, FXYD7, GDAP1L1, ZNF407, ENOX1, SLC38A1, ZDHHC24, USP12, PPP1R1A, AKAP5, CTSD, SYT1, RS1, HS3ST2, NUTM2E, JMJD6, RAD23A, CALB2, CPNE7, KBTBD6, PRR36, ATXN7L3B, SUPT16H, UBE2I, AVP, HYLS1, PPP1R3F, ZFY, RYR1, GABRQ, RWDD2B, DLEU7, PACSIN2, SPNS2, TNFRSF11A, PRDM15, R3HDM2, ZNF567, ASMTL, DAGLA, MINK1, ABCC1, KRTAP5-1, KCTD1, ZNF286A, TMEM38A, ARL4D, ZNF134, CHRNA7, HDIP1, PDZD8, ATP8A2, NOG, ZFP91, MTHFD1, GNAL, DHRS13, MYBBP1A, RASGRP1, CYP1A1, PCNT, SIAE, SPATA7, DESI1, FZR1, ADNP2, GPR137C, LILRB5, GPR68, TMEM74B, EIF4G2, TEX29, CTR9, MRM1, POLRMT, DUSP14, MESP2, ZNF528, HYOU1, IGSF22, FBXO27, TIGD3, FANCA, PTPRT, PALM, ZNF493, KCND1, ZNF174, TAMALIN, RBFA, CFAP119, ATP1A3, ZDHHC15, RPTOR, ACAD8, TMEM121B, TAFA5, NF2, CFAP61, FAM156A, MARK4, DEF8, MAP6, SAMD10, ADGRL1, GNB1L, MAP3K14, CAMKK2, STAC2, CSNK2A1, MAPK6, SOX1, ZFYVE1, SMIM17, NUAK1, CPLX3, BMAL2, VSIG10L, CDYL2, FAM24B, KSR2, MIEF2, BFSP1, RAB26, CBX7, DHRS11, CLTC, SLC25A42, ST13, PRR19, GABARAPL1, SPATS2, MED31, ATRNL1, UNC79, QTGAL, CES5A, NOPCHAP1
Column: elife-70779-fig8-data2.xlsx-Raw_enrichment_results-Unnamed_723
Caption: of the adjusted p-value of each term. See also Figure 8—source data 1 and **Figure 8—source data 2**  Enrichment results of the genes in the consensus module (colored ‘turquoise’)

Genes (255): C2CD4C, GAS6, RNPS1, MFSD12, RNASEH2B, RPS6KA4, LRRC37A, DDX25, TMEM145, NPIPA9, SCRT2, SEZ6, AP1M1, SLX4, ASPHD2, SREBF2, TBKBP1, KCNC2, SYTL2, POLE, KLHDC4, GRIK5, B9D2, KCTD2, JKAMP, BAIAP3, ESYT1, SUMO3, PPP2R5B, KRT86, BLOC1S3, PHLDA2, GNPNAT1, POLR1G, SHC2, CAPN12, SLC38A1, SOCS7, ZMYM3, CACUL1, SOX1, CTSF, ACY3, TMEM121B, JHY, DDX3Y, FBXL19, RAB3D, AGAP4, ACOT8, NLRC3, AMIGO2, DUSP3, ZNF829, ZNF304, DYRK1B, TTC19, HAS1, DAGLA, SLC12A6, PKD1, PPFIA2, CARMIL3, LIN7A, INPP5J, FBXL20, CHORDC1, SYNGR1, PTPN5, RNF6, RNF34, DGAT2, UPK1A, NOP56, SIN3B, MC1R, DOK4, ZNF48, C11orf87, SPATA2L, MAP4K2, FKBP1A, SLC1A6, LENG9, CA4, GPR173, PVALEF, KBTBD7, PNMA8A, SMIM10L2A, MBOAT7, P2RX5, UBASH3B, PTGR3, VPS11, JPH3, SYT1, SMARCD1, TVP23B, ACLY, YWHAH, CDH7, CNMD, SH3KBP1, CCDC88C, MAGEE2, NKPD1, FEN1, HAS3, ZSCAN18, DGKE, TBC1D30, SCARF2, GP6, ZNF534, HROB, ATXN7L3, CRHR1, RIOX1, GFRA1, ZXDB, RAI2, RIC8B, MPPE1, SLC25A45, UNC119, FSIP1, FITM2, SELENOV, TTLL1, L3MBTL2, NUDT10, GRIPAP1, RTL1, POLR3E, MFSD11, C12orf75, NUMBL, PRKACA, ACACA, TBC1D3L, ALOX12B, B9D1, GLB1L3, IL17RA, STS, PKNOX2, CES5A, OTUB2, MISP, ATP9A, CCDC86, C17orf100, PTPRM, ARVCF, PCSK2, SFTPD, TULP2, SOHLH2, SERP2, KCNH3, LZTS3, FBXO22, USP31, BCL2L10, NRGN, B4GALT6, MLLT1, NR2E3, SRSF6, ZNF382, NSMCE3, C12orf43, SCN4A, C10orf88, NEUROD2, PPEF1, EIF4G2, LMAN1L, TOX2, NRIP1, ITFG1, PSMD3, TTC8, TFF3, DLK1, CENPN, GABRQ, RANGAP1, REPS2, FBXO31, KLHL42, CLEC4G, C17orf107, CTCF, MMP15, PHLPP2, LYSMD2, SPTB, ULK3, ZNF317, EIF2S3B, CLUL1, TGFBR3L, AFG2B, GART, TCEA2, DRG2, CATSPERG, TTPAL, GALNT18, ZBTB25, ZCCHC3, ZNF671, SUGP2, RAB2B, ZNF551, USP12, PNMA3, RASL11A, INSM1, GNAO1, MIEF2, MLST8, NPEPPS, MCTS2, F7, UNKL, ALG12, GLTPD2, PEX26, CBLN1, QPCTL, CABP7, SPIRE2, CX3CL1, HSPH1, NACC1, LRFN1, RFC5, GRK3, CCDC184, BORCS8, INHBE, GDPGP1, AKAP1, HTR2A, ZNF839, MRM1, CCT8, IFITM10, SYNDIG1L, CDK5R1, NAA20, ZNF91
Column: elife-70779-fig8-data2.xlsx-Raw_enrichment_results-Unnamed_724
Caption: of the adjusted p-value of each term. See also Figure 8—source data 1 and **Figure 8—source data 2**  Enrichment results of the genes in the consensus module (colored ‘turquoise’)

Genes (256): DPAGT1, BFSP1, CPNE6, TK1, MTMR4, SLC37A1, ARHGAP20, PLPPR2, B3GLCT, ZNF671, IER2, SUCLA2, TMOD2, CDON, RNPS1, VSTM5, JPH3, FSCN2, EPS15L1, HSP90AA1, OR7D2, TNFRSF13C, AMIGO2, ACACA, NONO, GP6, ZP1, CNKSR2, ACOT4, OSBPL8, KDM2B, INSM1, EXOC3L2, AKAP5, EPOP, TGFBR3L, PSTK, RDH13, MOV10L1, TPX2, EARS2, ZC3H7B, USP9Y, GALR1, PKNOX2, MGAT3, AMFR, PROSER3, ZNF774, ATP1A3, RTN1, SEZ6L, MCAT, LHB, GPR179, KATNB1, SHROOM2, TOX4, PTHLH, RAB15, CAMKK2, PIP5K1C, HUNK, TFE3, SCML2, SPTB, ZNF385C, HNRNPL, NRXN2, CIAPIN1, DNAAF9, OTOGL, ABTB3, TEF, EPS8L1, ZNF574, NRG4, USP47, ZNF587B, ZNF749, DCTN5, ABCA3, MSL1, RAI2, DRG1, LPCAT4, ZNF585A, CCNA1, CDR2, RAB26, ASGR1, SLX4, LTBP2, RPP25, FAM171A2, STT3A, ANKLE2, TRIP11, BLOC1S3, KLHL22, ZNF610, CES5A, UNKL, VWA8, TSPYL2, CPLX3, MARS1, UTY, ZDHHC13, RNF41, PLD6, TMUB2, R3HDM4, CHTF8, SLC9A6, AFG3L2, GNB5, GNAO1, SIRPB1, ZNF675, CAMTA2, GAL, DDX24, ZNF821, CLCN7, KLHDC4, PKIG, SP6, CARMIL2, EID2B, CTSD, CAMKK1, MRPL10, RNF112, ARMC7, PRH1, TRIB3, WASF3, OCEL1, ME3, MN1, CCDC188, MINK1, INTS6, KCTD4, CDCA5, CDT1, PSPN, CHAMP1, GALNT18, MEGF8, RAB12, ZSWIM3, EIF3A, SPMIP5, WIF1, ASXL3, CRTAM, FLOT2, NEUROD2, ARMC6, PLPPR3, ZFP64, SLC30A4, LRRC37A3, SENP8, TRAP1, FEN1, TVP23B, NPIPA7, KRT81, NAPB, PCDH20, ZNF830, PSMC4, ADARB1, MAPT, LETMD1, EGLN2, SHC2, FANCA, DMWD, CARS1, TMEM74B, MAGEE1, CCDC157, TCF25, GIT1, NCAN, CCDC87, NUAK1, STX1B, MADCAM1, GLB1L2, CMIP, FOSB, RFPL2, ZNF329, GPRIN2, HES7, KANSL2, ZNF689, DCUN1D2, TDP1, PHKB, ADCYAP1, ALKBH5, PNMA6A, FLT3, AMER1, PTPRA, HSPA8, APPBP2, ZNF28, TADA2A, TUBA8, GPR176, CFAP20, F7, GDAP1L1, CHODL, TMEM106C, INCENP, PPP2R5B, L3MBTL1, SLC5A3, PPFIA2, SLC7A1, RPRML, SCYL1, SH3KBP1, TMX3, AKAP8, SLC6A15, DBNDD1, NUDT11, BMP4, WSB2, TIMM50, MPP3, ADGRL1, AKAP1, RTL1, PNMA8B, GGN, PGAP3, OPRL1, SNAPC2, TTPAL, PRPF40B, ZNF829, WNT11, TRAF3, ANXA11, SACK1G, GOLGA8H
Column: elife-70779-fig8-data2.xlsx-Raw_enrichment_results-Unnamed_725
Caption: of the adjusted p-value of each term. See also Figure 8—source data 1 and **Figure 8—source data 2**  Enrichment results of the genes in the consensus module (colored ‘turquoise’)

Genes (260): ADPRHL1, SLC6A4, HCN2, TMEM272, TSPAN19, ZFP3, PSMD12, CTSA, SYN3, C17orf107, COL2A1, EPS8L1, KISS1R, UTP4, PNMA6F, CASKIN1, PCBP3, TMSB4Y, KCNE2, NAV3, WIZ, KPNB1, HSP90AA1, ADISSP, ASPHD2, SPIRE2, C20orf203, SELENOV, ZNF585A, UNC45A, AKAIN1, SCML2, CBLN2, PPP4R4, MIS18A, ACYP1, GPHN, CHP2, NUDT21, CLMP, SLC1A6, SEPTIN3, PHLDB3, NPHS1, SPTBN2, RDH13, SNX32, MSL1, PSMC1, QPCTL, USB1, MATK, MARK4, STT3A, EPOP, GSPT2, CELF6, DDX3Y, TAOK3, ZNF549, RASGRP2, TTLL12, KIF5A, ELAVL3, PSMD7, PIN1, CHGA, HS3ST2, UBFD1, CACNA1I, FKBP1A, PABPC1L2B, INCENP, ADAMTS5, SEH1L, TTPAL, KLHL1, NAPB, FBXO27, RAPGEFL1, DHRS13, MADCAM1, LEO1, LZTS3, RNF215, LIN7B, CDKL5, EIF2AK4, ANKRD52, CACNB3, KCNH4, JPT1, MAPK8IP3, MEI1, KLHDC4, SACK1G, DKK3, RPH3AL, CACNA1A, KLHL34, CDH13, POLR2C, PNPO, JHY, MAP3K10, DYRK1B, TMEM106C, GCH1, ZNF468, POLR3B, B9D1, CDHR1, NELL1, SLC6A15, TESMIN, CHRNA7, C2CD2L, NFE2L1, MYO5A, SLC25A42, B3GAT1, WDR4, CFAP119, ZNF668, SIAH3, MAP7D2, TMEM266, PRDM4, NUDT15, DGCR6, TADA2A, SREBF2, CSRNP2, SYP, VAMP2, WNT3, ULK3, SLC66A2, CALM3, GAS6, B9D2, MYPOP, TSPOAP1, ZNF526, MC1R, ATP2A3, MPHOSPH8, PANX2, RNF34, RACGAP1, TOX2, HSPA12A, ZNF875, PGK1, ADSL, LIN7A, CCDC91, EIF4ENIF1, AMFR, PARD6A, PIP4K2B, HAPLN4, UBL3, SIX4, INTS5, CSNK2A3, GVQW3, TRAP1, GJD2, CPNE7, FRY, SLC35E1, SYT5, CTXN1, FLCN, PRPF19, AMN, SYT15, GPX2, NALF2, BABAM1, TMEM191B, SNAPC2, PI4KA, FGF13, MED16, ATXN7L3, DGKH, GINS3, SLC25A41, MPP2, SYNDIG1, PRR4, SPRED3, CORO7, VPS51, RALBP1, ZNF814, SIK2, NRIP1, SRXN1, DCAF11, DUSP14, MAPRE2, SLC47A1, MEIOC, PGS1, MIEF2, ZNF528, CYP24A1, RPUSD4, GRM5, ACRV1, PNMA1, DCUN1D2, RTN4R, YEATS4, LONP2, RHOF, DLG4, SPTB, DOC2B, STIM1, CCNF, XBP1, THUMPD1, CHST15, SLC25A15, TLK2, GRIK5, SERINC3, FGD1, MIEF1, ATCAY, PNCK, KRT8, GRK5, PANX1, CLCN4, NPIPA9, ZNF681, PGAP3, SCAMP5, PDYN, POLR3F, MTUS2, CDT1, REM2, SLC12A1, TRIM37, PHLDA2, ABCA3, GPR12, LIG3, ZNF544, PARP2, CDCA5, ARHGDIA, KCNK15, ZNF587B
Column: elife-70779-fig8-data2.xlsx-Raw_enrichment_results-Unnamed_726
Caption: of the adjusted p-value of each term. See also Figure 8—source data 1 and **Figure 8—source data 2**  Enrichment results of the genes in the consensus module (colored ‘turquoise’)

Genes (262): RBM23, FAM219B, R3HDM4, PAFAH1B3, PPP1R12C, ZNF653, INTS5, KDM5D, EIF1AX, MAFG, TEDC2, OAT, ZNF778, DISP2, TOP6BL, EPS8L1, ERCC2, LBHD2, CYB561, ZNF335, TUBB3, KRT18, PDZD4, SYT1, PRSS8, SCG5, ATP1A3, PIP4K2B, DOP1B, GALR1, SUCLA2, SRPRA, CS, TIMP2, SLC25A23, NLE1, TMC2, TMEM266, FAHD1, DOK5, SLC24A3, RIMS4, SCN3B, C19orf73, FDXACB1, ZNF570, LASP1, BORCS8, PEAK1, TTPAL, ZNF574, FGF22, PRPS2, KITLG, IQSEC3, RPRML, CTXN1, MOAP1, KLHL33, C2CD4C, NIP7, CCNP, GGA3, SNAP29, VPS51, TM6SF2, RPH3AL, HSPA8, ATP2B3, COL6A1, HCN4, SPIRE2, REXO5, DNAJA3, ANGPTL6, DACH1, ASB8, NUP93, N4BP1, ZBTB7A, MLST8, RND1, ATP7B, MYPOP, USP47, MRTFA, PIP4P1, LRIT2, UBE2G1, PDZD8, CAPN5, ZSCAN1, ZNF569, COL2A1, AKAP10, NOVA2, SCARF2, POU6F1, SREBF2, DUT, ATCAY, RYR1, PPM1E, KBTBD6, DLG3, CDKL5, PATE2, SULT4A1, ZNF410, SOCS7, TMTC1, RNMT, LSM12, MN1, PISD, DGCR2, CHAMP1, VAPA, RIC8B, PKNOX1, KDM2B, ARPP19, MYADM, SLC25A17, ZNF814, ANO5, CALM1, DDRGK1, LRFN1, DGCR6, SMIM45, PPP6R1, KREMEN1, DOK4, ATP6V0A1, GPX2, MED9, EIF5, MICAL2, SYNDIG1, KIAA0753, PIP4K2C, SYNE4, PKIG, YPEL2, ZSWIM4, DUSP14, ZNF839, AKAP8, TIAM1, TCF25, ACOT9, ADAMTS10, TBKBP1, EIF2S1, CCNF, SUDS3, ZNHIT2, DENND6B, HCN2, SLC7A1, SCRT2, VPS53, STK35, PABPC1L2A, HYLS1, GFOD2, HDX, LDAF1, NFE2L1, GAS6, C11orf68, UBE2Z, RAB15, MCHR1, MED26, AP5S1, PSMC4, B3GNT4, WSCD2, GPR83, NF1, URB1, MMP15, TUNAR, NAALAD2, NUP88, LBHD1, TVP23B, CTU2, WIPF2, AP1M1, DBF4B, CAMTA2, FBXL19, ZNF416, IPO4, MEIS2, POLR1G, MANSC1, USP12, RAPGEFL1, PPP1R3F, INO80C, POLR2E, TNK1, SLC38A6, PRKCB, SPRED1, KATNAL1, ABCG4, MAP1LC3A, TMEM132A, NUDT21, CMTM4, CARS1, ENOX1, TCF20, WDHD1, MAGED4B, DACT3, MAP4K2, RNF112, DCTN5, INPP5F, SEZ6, USP31, RANGRF, ZNF324B, ZNF845, XRCC1, NECAB2, PPFIA2, ARSG, IGHMBP2, MAGED2, GLG1, USP25, LDOC1, KL, RRM1, ASIC1, EPB41L3, ZNF780A, ESRRB, PSPC1, MSL1, VSTM2B, ADCY9, SEC14L4, TOMM34, KCNMB4, TOM1, FNDC3A, RUNDC3A, PTPN20, OGFOD1, RCCD1, ABHD8, B9D1, APMAP, MAPK6
Column: elife-70779-fig8-data2.xlsx-Raw_enrichment_results-Unnamed_727
Caption: of the adjusted p-value of each term. See also Figure 8—source data 1 and **Figure 8—source data 2**  Enrichment results of the genes in the consensus module (colored ‘turquoise’)

Genes (254): RHOT1, DGCR2, NPAS1, CORO7, TMEM38A, NUP88, KCNG2, ZNF793, PACSIN2, DDA1, KATNB1, BAHD1, TRIM37, POLRMT, CSNK2A2, C14orf132, RRAD, PLXDC1, USP22, CKAP2, CBARP, UBE2L5, NBEA, MAGEC3, EPOP, PAK1, RASD2, NAPG, UBE2Z, PKIG, SERP2, ATP6V0C, CDIP1, PTPRR, ZNF559-ZNF177, NRGN, ZNHIT2, KLHL34, SEPTIN5, NCAM2, HNRNPL, RNF26, RPS6KA5, ECSIT, FOXRED1, ZSCAN18, CHAMP1, CLMP, LIAT1, CCR10, ZNF544, CHORDC1, BORCS5, SBF1, NOTUM, GNB5, KRT17, PRR19, GPHN, UBXN6, AKAP10, CDADC1, STIM1, ABTB3, ADAMTS10, SLC47A1, SLC35E4, ARL2BP, MEIOB, NUDT15, NPTN, EARS2, TRAPPC2, SACK1G, CORO1C, KCNS1, HBE1, NTHL1, KBTBD7, SYT12, TOMM34, RPAIN, LBHD1, ZNF546, CRYM, VPS33A, GPR176, BRSK1, SPRYD4, VWCE, TMEM200C, PIP4P1, SLC38A8, CHIC1, PALM3, DEDD2, RRP7A, UBR7, CNKSR2, ADAM11, ST13, LOC122526780, PNPLA5, SPTBN4, CLTC, CBX4, FMN1, GMPR2, HYLS1, IDH3A, COG1, CDT1, SMARCD1, TERF2, LASP1, THAP11, PITPNB, U2AF1, CILP2, ESCO1, PEAK1, KISS1R, TCF25, ZIK1, PRC1, PIWIL4, CACUL1, IRF2BPL, MAP3K10, PI4KA, KCNN4, TBC1D24, ERC1, KPNB1, USP51, GLOD4, EIF5, URB1, PPP1R12C, FAM110A, P2RX6, GRB2, STX1B, CDC50B, CCDC184, HAPLN4, BICDL1, PPFIA3, RASL10B, EPS15L1, TUBB4A, SLC4A8, SLC12A5, FAM161B, SLC39A6, EIF1AD, NLGN2, TTC12, NAA20, MBOAT7, SIM2, PPP2R5B, TRMT61A, SLC6A15, ZBTB45, BMAL1, YWHAH, PARP2, TACC2, RAE1, CPAP, ZBTB7A, GSS, CCSER2, IFNAR1, PDZD4, TNFRSF13C, AMN, NCAN, NUP93, GPR179, SP6, NUDT4, PCNT, NDEL1, FAM156A, NUDT10, WIPF2, G6PC3, LIPC, CAPRIN2, ZNF219, PRMT5, PFKM, PANK2, DDX25, SYT15B, PGP, GRIK5, SPRYD3, ENTPD6, PRSS36, TPCN2, OGFOD1, UBL3, CCNE1, COPS2, GDI1, TEF, RHOF, NOVA2, SPRED1, ICAM5, TOM1L2, FKBP11, PALM, SPNS2, ATRN, ZNF570, CAPN1, SLC35E1, NOP56, CHP2, RPP25, TIMM50, ALKBH6, ZMYM3, MZT1, TMEM229B, NKX1-2, RAPGEFL1, CBLN1, EIF2S3, SLC35F4, OTOGL, ZNF711, RASL11A, RIMS4, LRRN4CL, MYADM, TUBB3, ACE, FANCF, ZNRF1, CPNE7, DKK3, ARHGEF25, PHOSPHO1, RS1, GIT1, RASL10A, FOSB, CACNG3, PPP5C
Column: elife-70779-fig8-data2.xlsx-Raw_enrichment_results-Unnamed_728
Caption: of the adjusted p-value of each term. See also Figure 8—source data 1 and **Figure 8—source data 2**  Enrichment results of the genes in the consensus module (colored ‘turquoise’)

Genes (257): SYT5, SLC27A2, RNPS1, DCLK1, KLHL33, ZNF529, L1CAM, TTC9B, EVPL, DEDD2, KCNH6, MED26, SUCLA2, TRIM72, CAPN1, ARPP19, SUGT1, RTN2, ZNF134, PIN1, MOCOS, DESI1, GTPBP3, NOB1, BCL7A, EGLN2, TSPYL2, RFPL2, MMP24OS, PNPLA3, PDHA1, PNPO, SIPA1L3, HSPH1, TTC3, PLEKHA1, MED31, SLC7A4, IL17RA, MC1R, MYH10, CCDC88C, KREMEN1, SLC35E1, VSTM5, TRMT61A, NEXMIF, ABRAXAS2, SLC9A5, TP53RK, ZNF559-ZNF177, CRABP1, MBTPS1, FHIP1B, PRKCG, GRK2, WNT5B, IL11, CD276, KATNAL1, RAB26, ARL2BP, SCAMP5, RPAIN, ERVK3-1, CNTNAP1, LASP1NB, SCN8A, NTN4, NRSN2, GPR19, PTPRA, MEGF8, LILRB5, PIP4K2B, LIN7A, TSHZ3, KRT222, WFDC2, DACT1, MYBBP1A, PRKCB, SLC35D4, BMAL1, SOCS7, UBQLN2, LBHD2, RAC3, PITPNM3, RAB2B, ATP6V0C, SYNGR3, SVOP, BAG5, SEPTIN3, PBX4, ACOT9, PPP5C, ADISSP, UNC79, FLT3, APP, ZW10, DENND5B, CX3CL1, TTLL1, FGF22, FIGNL2, GNAL, GRAMD1B, VAT1L, RPUSD2, CDCA5, CBFA2T3, FNDC3A, PNMA8A, DYNLT3, MAPK8, EFNA2, DEF8, SLC6A4, COQ6, DRG2, CACNB1, ENDOV, PDZD9, CST6, DNAJC28, CHM, TIPE1, PKNOX2, RRM1, ZNF219, ZNF780B, PRDM4, SNCG, SESN3, PIP4P1, GNB1L, GGNBP2, RIMS4, ZNF329, SMG8, OSBP2, BBC3, LRRC10B, FOXRED2, TM6SF2, EIF3A, TNFSF9, RRP1B, PACSIN2, BTBD10, PARP2, RNF24, EFTUD2, PRKACA, SLC17A7, INSM1, HDAC5, CCDC62, NUDT11, SIN3B, AKAP10, CBARP, B9D1, NANP, MGRN1, TBKBP1, TOMM34, DDX25, KAT7, TIGD3, CIPC, ATP8A2, USP2, ESRP2, LINGO1, FLYWCH1, SVIP, PHOSPHO1, CFAP20, ZGLP1, ZNF441, CDON, CLTRN, CDH24, TCP10L, RHBDL3, USP22, PALM, IGFBP6, CREB3L3, SLC66A2, NONO, GPR176, ASB8, RAB35, SPATA2L, NUP93, KLHL34, CA4, ACTN1, ARVCF, HAPLN4, FAABTP, SELENOV, RAB37, EIF2S1, KIRREL3, PYGB, MTRF1, VPS53, UBL4A, ANO1, MRPL42, HAP1, ZNF668, DNAJB7, MRM3, KPNA3, DBNDD1, WIPF2, SLITRK4, ZNF526, GLS2, SNAP29, BSCL2, HEATR3, VPS33B, LYPD5, GNAS, PTPRM, KANSL2, MISP, ZKSCAN2, CLTCL1, KLF5, GSKIP, ARF3, KCNJ12, AQP11, NDRG4, QPCTL, ACOT8, LETMD1, TMEM74B, AP1B1, RINL, SENP3, TGM1, KITLG, SLC12A6, RORA, UBFD1, MAPK8IP2, MTHFD1
Column: elife-70779-fig8-data2.xlsx-Raw_enrichment_results-Unnamed_729
Caption: of the adjusted p-value of each term. See also Figure 8—source data 1 and **Figure 8—source data 2**  Enrichment results of the genes in the consensus module (colored ‘turquoise’)

Genes (258): EDN3, ATP6AP2, THY1, GCHFR, ZNF219, LMO7, ACLY, SYNDIG1L, SREBF2, TM9SF4, DGKH, STT3A, GART, TM6SF2, PPFIA2, PDK2, ABCB9, BTBD10, TRHDE, VRK1, TTLL1, KCTD2, ZNF780A, KCNS1, AVP, SPIRE2, CSTF2, KRTAP5-7, KRT23, SCAF1, KCNB1, ACVR1B, HSDL1, GALNT16, RNASEH2B, TIGD3, GRK5, CX3CL1, SH3KBP1, C17orf100, CCKBR, EIF2AK4, TNFRSF13C, GSK3A, OCEL1, B3GLCT, RTL5, P2RX6, PLA2G15, VPS51, TRIP11, NANP, ADNP2, CDON, NUDT15, PPP1R13B, HSD11B1L, SHFL, MMP24, UBE3B, TOX4, PNMA8C, ABCA3, ADGRL1, CCNP, PLPPR3, TMEM121B, GSPT2, RAB12, NTN4, ZNF493, CNFN, MYG1, EXOSC6, TMEM191C, ZNF778, SNPH, SYT7, AZU1, CTSA, MEIS3, SP6, FBXL14, TIMM22, ZNF526, NUDT4, BRSK1, ELK3, KREMEN2, KLLN, WNT10B, MYPOP, LPCAT4, SIN3B, SYNJ1, GLYR1, IDH3A, MISP, SOHLH2, PKD1, AMN1, ZDHHC22, FHIP1B, CCDC34, CDC25B, FBXO22, BAHD1, GNG3, ZNF569, TCF20, GEMIN4, PTGES3, INPP5J, ARL2BP, EEF2K, MTUS2, TANGO2, SYN3, ZNF69, KCTD14, RPUSD4, PDPK1, EID2B, SV2B, OPA3, C11orf71, SIRT4, ZBTB25, AFF2, NFE2L1, HS3ST4, NEFH, AP1B1, B3GALT5, ERVK3-1, PNMA8B, KCTD17, ALOX15, AP1S2, INSYN1, MBOAT7, NXPH3, UBE2S, SEPTIN5, POLR2C, RABGGTA, DEF8, KRT17, CCDC47, SPIN3, DHRS11, SLC25A45, NF1, TRIB3, CAMSAP3, TOX3, MCAT, RMC1, FXR2, GOT2, APPBP2, ERCC6, SLC47A1, LENG9, STAC2, MMP21, TMUB2, ASB2, EFNA2, GAL3ST3, NPTX1, MAGEE1, ATP6AP1, PDXK, PYDC1, TMEM229B, FAM24B, HEMK2, CACNB3, B4GALNT1, CDYL2, KIAA0753, TLN2, MYZAP, FBXO27, CDKN1B, RNF6, PIP4P1, ZNF14, GAS7, PITPNM3, SUPT16H, UBE2L5, UBXN6, CSRNP2, UNC13A, LRRC36, B9D2, YPEL2, NAPB, EIF5, DAAM1, G6PD, SAMM50, C17orf75, PRSS8, ZSCAN22, ZNF335, KPNA3, CNMD, HEXIM1, ANKRD13D, LANCL3, PLXDC1, ANKRD27, ALKBH5, DPF1, NOS2, ZKSCAN2, MED26, DMXL2, ZNF426, FHOD3, LASP1, BAG5, COPB1, FIGNL2, CLPTM1, DCTN5, RANGAP1, PRNP, MBTPS2, USP22, CNTN5, PPP1R3E, ACBD4, SART3, DUS1L, CCDC184, CASKIN1, FDX2, SHANK3, WNK3, RNF157, UBOX5, ZNF551, DOC2B, SCN3B, PIGT, CHRNA3, CSNK2A2, RTL10, PTGES3L, PANX1, B3GNT4, PIP4K2B, AFG3L2, PLK5
Column: elife-70779-fig8-data2.xlsx-Raw_enrichment_results-Unnamed_730
Caption: of the adjusted p-value of each term. See also Figure 8—source data 1 and **Figure 8—source data 2**  Enrichment results of the genes in the consensus module (colored ‘turquoise’)

Genes (259): DISP2, AKAP11, ZNF584, KRT17, PHF20, RND1, GJD2, ZNF570, FAAP24, ACOT8, REXO1, CIC, PNPO, XK, SCO1, NAGPA, ZNF682, AMDHD1, COPB1, SLC1A6, NRGN, GATC, SMARCA4, AZU1, FKBP1A, RASGRF1, BABAM1, PRPSAP1, LASP1, CENPN, PLPPR3, TLK2, DRG1, TMOD2, RBBP7, MYCBP2, UBOX5, ICAM5, HS3ST4, IDS, TP53AIP1, BAIAP2, VPS33A, SEMA6B, CCNA1, SLC23A2, LRTM2, ABR, SRPRA, SLC12A5, PPP1R13B, SLC39A9, EIF1AX, SRXN1, ASGR1, SLC22A17, METTL15, ARHGEF9, MARK4, CALM3, STAC2, PARVB, RRP7A, LGMN, ZNF628, ATP6V0D1, GDI1, JKAMP, FLYWCH1, OCEL1, ARVCF, ASMTL, RAB2B, LILRB5, RPUSD4, CORO1C, APC2, CIAPIN1, BICD1, CHP2, PCDH8, MLST8, CELF4, LONP1, NTN4, CCNF, ZNF385C, KANSL2, GRIK4, PNMA8C, SACK1G, QPCTL, RORA, LRRC37B, ZNF154, MAGED2, POU6F1, TMEM38A, SLC7A4, KIAA0753, RAB26, CLDN6, TRMT61A, KCNC2, TDRD9, PPP1CA, ZNF843, CCKBR, KL, GIT2, CDK17, HEXIM2, PLXDC1, GSS, TAMALIN, LOC122526780, IFIT1, SLC9A7, MAGED4B, PGK1, DLEU7, SEH1L, PPP1R12C, THRSP, OTUB2, EPN1, PEX26, ZFP90, CALCOCO1, APBB1, PRIM1, RGS9, GSK3A, ZNF335, FBXL20, TPX2, EFNB3, BCL11B, HSPH1, SPINT2, TANGO2, POLR3E, CALCA, UBE2L3, ZC3H7B, PABPC1L2B, FASN, FASTKD5, RHOV, CDK8, WFDC1, UBE2Z, FAM234B, DBNDD1, REM2, RPUSD2, RTN4R, GPR83, ARMC7, LTBP2, THOC5, LARGE1, SMIM45, MAP1S, OGDHL, LSM14B, PRMT1, CDH8, SCYL1, CILP2, KRTAP5-8, TMPRSS6, RUNDC1, PIN1, INTS6, TCF25, VPS53, NAPA, PSMD11, ANKRD29, KISS1R, KCNJ12, PNMA8B, TMEM63C, TTLL12, TTC9B, HAP1, HYLS1, B4GALT5, PITPNM2, AARS1, STOML1, GLTPD2, HIPK4, UROS, AKAP5, XRCC1, SUPT16H, ATXN7L3, AKAP10, EID2B, DNAJA4, TNFRSF13C, CX3CL1, DHX40, RBFOX1, ARG2, SAMD14, TPM1, SLC7A1, IKBKG, SLC6A15, NLK, ACTN1, NOP9, SPOP, PRDM15, C10orf88, CLEC4G, TMEM266, INPP5F, NEFH, SYNDIG1, ZNF563, GLOD4, ACACA, DAGLA, CCT8, SF3B2, ZNHIT2, PIGT, DYRK1B, GATD3, IL11, ZNF91, SLC5A3, RALBP1, PTCHD1, AGAP2, CADM1, SPRED3, GLA, CPNE7, NDRG4, HEXIM1, KDM8, TTC9C, ZNF219, DDN, ST8SIA2, C2CD4C, TMEM97, DOK4, TRPC6, AP5S1, FNDC3A, CES5A, ZSCAN22, ACVR1B
Column: elife-70779-fig8-data2.xlsx-Raw_enrichment_results-Unnamed_731
Caption: of the adjusted p-value of each term. See also Figure 8—source data 1 and **Figure 8—source data 2**  Enrichment results of the genes in the consensus module (colored ‘turquoise’)

Genes (258): JPT1, GNAO1, B3GLCT, UBE2Z, TMEM223, PABPC1L2A, DYRK1B, DDX24, ERCC2, RYR1, NIPSNAP1, VAT1, KCNH4, FBXL20, DACT3, USP22, ACOT9, SC5D, SPATA2L, CYB561, SLC5A2, ZNF584, CDK5R1, APBB1, RUSF1, DNAAF9, DBNDD1, RHOT1, SVOP, DMWD, CDS2, GSG1L, TUBA8, MRM3, CYP46A1, REXO1, YPEL1, MLLT1, TOX4, TTC39C, INSC, NUP50, MEGF8, HPX, OSBPL8, AIRE, FKBP11, CACNG5, ZSWIM3, PSMC4, CIAPIN1, NEUROD2, GOT2, CRABP1, DOP1B, SHFL, CTCF, AKAP8, PARG, CSNK1D, SHROOM2, CHAF1B, UBE2O, RHEBL1, RBM23, ZNF626, POLRMT, MC1R, ELK3, CDH24, CACNA1G, VPS18, KDM8, TMEM272, CASKIN1, FASTKD5, MED31, NDRG3, TMEM179, BABAM1, PVALEF, FEN1, SLC37A1, FAM156A, FAM117A, SLC25A15, PNMA8A, ZNF132, ZNF74, CTSA, CAPN1, KATNB1, SUPT16H, RTN1, PHOSPHO1, VAPA, ZPR1, RNASEH2B, ADPRM, RUNDC3A, NYNRIN, TADA2A, VSTM2B, SLC43A2, PACSIN2, ZNF671, WASF3, DENR, METTL22, CHD3, KCNJ14, TDRD9, CDH3, DLG4, TM9SF4, PKNOX2, HAP1, EIF4ENIF1, CYP1A1, SRPRA, KLF16, SPTB, ATP6AP2, GPATCH1, PITPNM1, NDFIP2, ADAM12, PRDM10, UBL4A, DDX25, CIC, SLC4A8, MEAK7, KLHL34, UBE2S, LENG9, NUMBL, ACYP1, INSL3, CACNB3, KREMEN2, ZGLP1, GABRQ, PRKCB, GRIN2B, B9D1, CDIN1, CA4, DNM1L, NTS, TBC1D24, CCNP, RNF121, NBEA, MED16, CHGA, ST3GAL2, TOM1, HRH3, AMDHD1, SPC24, GALNT16, YBX2, REPS2, PANK1, CALCA, BICDL2, KNSTRN, TACC2, FMNL1, NOS2, MTRFR, TGFBR3L, IRGQ, AMER1, UBQLN2, TANGO2, NR4A1, TMEM97, CABP1, CACNB1, SLC12A5, PEAK1, R3HDM4, FOXRED1, PHLDB3, LEO1, CBARP, DHPS, SYT5, RAD51, CDK16, KCNA4, MPPED1, CDH22, SIN3B, MMP24, ALG8, DESI1, TAMALIN, MARCHF9, ADNP, PDYN, BRCC3, CPT1C, SNX32, SCARF2, TIAM1, BEAN1, RNMT, FAM174B, CBX5, UBL3, PSTK, MINK1, CEP126, ZFP28, SSTR3, APAF1, RDH11, PLEKHD1, HDX, ARMCX1, ACLY, SESN3, KPNA3, OLFM4, RIT2, PGP, DHRS2, BAG5, SCRT2, ATP2A2, HEXIM2, CDH13, GGN, LASP1NB, SEPTIN3, PACS1, CACNA1C, ENOX1, ALG1, TMEM191C, DOC2B, SDR9C7, CDR2, CA12, CCDC106, SARM1, ENTPD6, PBX4, ABHD8, NGB, TIPE1, TMED3, PANK2, GEMIN4, POLR2C
Column: elife-70779-fig8-data2.xlsx-Raw_enrichment_results-Unnamed_732
Caption: of the adjusted p-value of each term. See also Figure 8—source data 1 and **Figure 8—source data 2**  Enrichment results of the genes in the consensus module (colored ‘turquoise’)

Paper: PMC9005191 (part 72 of 167)
